Paper: PMC8790251
Gene lists read by software from the paper's tables and supplementary files (Rummagene). Names were converted to human gene symbols, whatever the organism studied; row order is not kept.

Column: fphar-12-720173.nxml--Primer
Caption: for each gene, and the primer sequences of the detected genes are listed in **Table 1**  Primer sequences for qRT-PCRMCP-1CD309FOXO3P53Ki-67GLP1RGAPDH
Genes (6): CCL2 FOXO3 GAPDH GLP1R KDR TP53
